Paper: PMC7619614
Source: Rummagene, which extracts columns of genes from supplementary tables. Genes are given as human symbols even where the study used another organism, and not in the table's order.

Column: EMS218466-supplement-Supplementary_Table.xlsx-ST7-Unnamed_9; 41586_2026_11039_MOESM3_ESM.xlsx-ST7-Unnamed_9
Genes (35): ACVR1C ADH1B ALDH2 ANAPC4 ANGPTL4 APOE CDKN1B COBLL1 CORO7 ERLIN1 GCKR HNF1A HNF4A KCNJ11 MAPKBP1 NCOR2 NEUROG3 NYNRIN PAM PATJ PLCB3 PRIM1 RLF RREB1 SIX4 SLC30A8 SLC39A11 SOS2 SSTR5 TMEM175 UNC5C WIPI1 ZHX3 ZNF143 ZNF76

Column: EMS218466-supplement-Supplementary_Table.xlsx-ST9-Unnamed_3; 41586_2026_11039_MOESM3_ESM.xlsx-ST9-Unnamed_3
Genes (26): AGPAT4 BNC2 CCDC9B CIAO3 COMMD7 CPEB4 CPNE3 DCAF5 DGKB FADS2 FEN1 FOXN3 GTF3A HERC2 HNF4A MAP2K5 MEIS2 MFAP3 NPAS3 NRXN3 PNPLA3 ROPN1L SEC24C SMIM29 TPCN2 VPS9D1
